Paper: PMC9714744
Gene lists read by software from the paper's tables and supplementary files (Rummagene). Names were converted to human gene symbols, whatever the organism studied; row order is not kept.

Column: pone.0278464.s001.docx-2-Gene_name
Caption: and clinical characteristics of the patients and controls are summarized in S1 Table in **S1 File**  (DOCX)  Click here for additional data file
Genes (16): FZD10, SMN1, OTOA, PRODH, ARHGAP30, TBC1D8B, SPATA18, EIF3A, COX15, TMC1, EPHA5, SULT6B1, LUZP1, MUC20, TPH2, ZNF678

Column: pone.0278464.s001.docx-3-Gene_name
Caption: and clinical characteristics of the patients and controls are summarized in S1 Table in **S1 File**  (DOCX)  Click here for additional data file
Genes (9): SIGLEC1, P2RX7, BACH2, CBY2, MKRN2, APBB1, RIN1, IKZF3, C4orf50
